Gene lists read by software from the paper's tables and supplementary files (Rummagene). Names were converted to human gene symbols, whatever the organism studied; row order is not kept.

Genes (26): ANTKMT, ARPC4-TTLL3, BATF2, BCL2L2-PABPN1, BLZF1, BTC, CATSPER3, CITED4, CYP1B1, DDX60, GTF2IRD2B, IFI44L, LGALS9, MAGEA9, NDUFAF8, NICOL1, PARP14, RASA4, SAMD9, STAT2, TGFBR3L, TMEM265, TNFSF10, TYMP, UBA7, XAF1
Column: ijms-19-01629-s001.xlsx-C_vs_100_dif-id
Caption: Click here for additional data file

Genes (27): ANTKMT, ARPC4-TTLL3, BATF2, BCL2L2-PABPN1, BLZF1, BTC, CATSPER3, CITED4, CYP1B1, DDX60, GTF2IRD2B, IFI44L, LGALS9, MAGEA9, NDUFAF8, NICOL1, PARP14, RASA4, SAMD9, STAT2, TGFBR3L, TMEM265, TNFSF10, TYMP, UBA7, UBE2L6, XAF1
Column: ijms-19-01629-s001.xlsx-C_vs_100_dif-Symbol
Caption: Click here for additional data file

Genes (58): APOL1, BATF2, COLEC10, CYP1A1, DDX60, DDX60L, DTX3L, ETV7, GBP1, HERC6, HHAT, HOXA1, HSH2D, IFI16, IFI35, IFI44, IFI44L, IFIH1, IFITM1, ISG20, LAP3, LGALS9, LMO2, MLKL, MX2, NOS2, OAS1, OAS2, OAS3, PARP10, PARP12, PARP14, PLEKHA4, PNPT1, PRKD2, PROCR, PSMB9, SAMD9, SAMHD1, SECTM1, SHFL, SLC11A1, SLC15A3, SLX1A, SP110, STAT1, STAT2, TAP1, TNFSF10, TRANK1, TRIM14, TRIM22, TRIM5, TRIM69, UBA7, UBE2L6, WASHC4, XAF1
Column: ijms-19-01629-s001.xlsx-C_vs_200_dif-id
Caption: Click here for additional data file

Genes (59): APOL1, BATF2, COLEC10, CYP1A1, DDX60, DDX60L, DTX3L, ETV7, GBP1, H3C2, HERC6, HHAT, HOXA1, HSH2D, IFI16, IFI35, IFI44, IFI44L, IFIH1, IFITM1, ISG20, LAP3, LGALS9, LMO2, MLKL, MX2, NOS2, OAS1, OAS2, OAS3, PARP10, PARP12, PARP14, PLEKHA4, PNPT1, PRKD2, PROCR, PSMB9, SAMD9, SAMHD1, SECTM1, SHFL, SLC11A1, SLC15A3, SLX1A, SP110, STAT1, STAT2, TAP1, TNFSF10, TRANK1, TRIM14, TRIM22, TRIM5, TRIM69, UBA7, UBE2L6, WASHC4, XAF1
Column: ijms-19-01629-s001.xlsx-C_vs_200_dif-Symbol
Caption: Click here for additional data file

Genes (11): BATF2, DDX60, IFI44L, LGALS9, PARP14, SAMD9, STAT1, STAT2, TNFSF10, UBA7, XAF1
Column: ijms-19-01629-s001.xlsx-cross_100-200-12_common_elements_in_CK_vs_100_and_CK_vs_200
Caption: Click here for additional data file

Paper: PMC6032202
